Paper: PMC12642184
Source: Rummagene, which extracts columns of genes from supplementary tables. Genes are given as human symbols even where the study used another organism, and not in the table's order.

Column: 41065_2025_Article_600.nxml-Table_2-Betweenness
Genes (20): CDK2 SRC ESR1 CYP19A1 DHFR CDK4 AKT1 CDC42 ABL1 INS ERBB2 BCL2 GSK3B PTGS2 APP PPARG CCND1 CASP3 ALB TNF

Column: 41065_2025_Article_600.nxml-Table_2-Closeness; 41065_2025_Article_600.nxml-Table_2-Degree; 41065_2025_Article_600.nxml-Table_2-EPC; 41065_2025_Article_600.nxml-Table_2-MNC
Genes (20): GSK3B PARP1 PIK3CA PTGS2 ALB MAPK8 ESR1 SRC ERBB2 MCL1 CASP9 CASP3 CCND1 BCL2 TNF ABL1 CDK4 AKT1 PPARG INS

Column: 41065_2025_Article_600.nxml-Table_2-MCC
Genes (20): INS BCL2 CASP9 MAPK1 ESR1 CDK4 BRAF MAPK14 ERBB2 CCND1 AKT1 MAP2K1 CASP3 PPARG GSK3B SRC ALB PTGS2 TNF PARP1

Column: 41065_2025_Article_600.nxml-Table_2-Stress
Genes (20): CCND1 ALB CDK4 CDC42 CYP19A1 PPARG INS PTGS2 PIK3CA BCL2 AKT1 ESR1 CDK2 ERBB2 CASP3 TNF SRC DHFR GSK3B APP

Column: 41065_2025_Article_600.nxml-Table_2-Radiality
Genes (20): ALB PTGS2 BCL2 CDK2 PARP1 INS ESR1 PIK3CA TNF ERBB2 SRC GSK3B CCND1 MCL1 AKT1 MAPK8 CASP3 PPARG CASP9 CDK4

Column: 41065_2025_Article_600.nxml-Table_3-Target
Genes (5): CCND1 TNF GSK3B AKT1 CASP3
